Paper: PMC5341296
Gene lists read by software from the paper's tables and supplementary files (Rummagene). Names were converted to human gene symbols, whatever the organism studied; row order is not kept.

Column: oncotarget-07-84359.nxml--CT_identifier
Caption: disease using antibody screening methodology and may be immunologically relevant in prostate cancer (Table **1**)  Names, alias, CT Identifiers (http://www.cta.lncc.br), GeneBankIDs and primers are listed for the 29 CTAs selected for this studyCT1.1CT1.3CT1.4CT1.8CT3.1CT3.2CT4.2CT4.4CT4.7CT5.1CT5.2CT5 family*CT6.1CT6.2.bCT7.1CT11.3CT12.1.aCT15CT16.1CT16.3CT17CT20CT22CT36CT37CT39CT43CT94.2*
Genes (19): ADAM2, CRISP2, FATE1, FMR1NB, LIPI, MAGEA1, MAGEA3, MAGEA4, MAGEA8, MAGEB1, MAGEB2, MAGEC1, NXF2, PAGE1, PAGE5, PRM2, PRSS50, SPA17, SSX1
